Paper: PMC11203445
Source: Rummagene, which extracts columns of genes from supplementary tables. Genes are given as human symbols even where the study used another organism, and not in the table's order.

Column: ijms-25-06540.nxml-Table_1-Gene
Genes (17): CFH CNGA1 IMPG2 EYS CRB1 KLHL7 SCAPER RP1 PANK2 CLN5 KIF11 CHM HK1 CLN3 NRL OVOL2 ACO2

Column: ijms-25-06540.nxml-Table_2-Gene
Genes (14): IMPG2 SCAPER KLHL7 HK1 CHM PANK2 CRB1 ACO2 KIF11 RP1 NRL CFH OVOL2 CLN5
